Paper: PMC5936932
Source: Rummagene, which extracts columns of genes from supplementary tables. Genes are given as human symbols even where the study used another organism, and not in the table's order.

Column: rsos172140.nxml--target_gene
Caption: Sangon Biotech (Shanghai) Co., Ltd. Species-specific primer sets and their characteristics are summarized in **table 3**  Primer sets used for PCR assay in this studyCOX1D-LOOPtRNAPro12S rRNAND6ND1ND4ND4L
Genes (5): MT-ND1 MT-ND4 MT-ND4L MT-ND6 MT-CO1
